Source: Rummagene, which extracts columns of genes from supplementary tables. Genes are given as human symbols even where the study used another organism, and not in the table's order.

Genes (13): ADAMTSL3 DNMT3A EPHA3 FAT1 GATA3 GRM8 LAMA1 NSD2 PREX2 RAF1 TGFBR2 TIAM1 TNFRSF14
Column: MOL2-11-124-s008.xlsx-Sheet1-Unnamed_2
Caption: Table S4. List of somatic SNVs and indels that are subclonal (in red)  Click here for additional data file

Genes (80): ACVR1B ACVR2A ADAMTSL3 AKAP9 ALK AMER1 APC ARID1B BRAF BRCA1 BRSK1 CDH11 CIT CRTC1 CSMD3 CTTN CYB5D2 DCC DCLK1 DNAH1 DNMT3A EDNRB ELL EP300 EPHA3 EPHA7 ERBB2 ERBB4 ERCC4 ERCC6 FAT1 FAT4 FBXW7 GATA3 GLI2 GRM8 GUCY1A2 JAK3 KAT6A KDM5B KRAS LAMA1 LMTK1 LRIG3 MAP3K1 MAP7 MED12 MYH11 MYO3B NEK8 NOTCH1 NSD2 PDGFRA POLE PREX2 RAD50 RAF1 RB1 RNF43 ROBO2 SDK1 SFPQ SMAD2 SMAD3 SMAD4 SMG1 SOX11 SOX9 SPECC1 SRGAP3 STK11 TESK1 TGFBR1 TGFBR2 TIAM1 TNFRSF14 TP53 TRIO XIRP2 ZAP70
Column: MOL2-11-124-s010.xlsx-Sheet1-Unnamed_1
Caption: Table S6. Summary of somatic mutations validated by ultra‐deep amplicon sequencing and their variant allele frequencies  Click here for additional data file

Paper: PMC5527459
